Paper: PMC5648893 (part 1 of 2)
Source: Rummagene, which extracts columns of genes from supplementary tables. Genes are given as human symbols even where the study used another organism, and not in the table's order.

Column: 41598_2017_13765_MOESM2_ESM.xlsx-1xssUVR-Name
Caption: the Illumina HiSeq. 2500 platform, a total of 0.6 billion reads were obtained from **1**  Supplemental Table 1
Genes (486): CLIC4 DEPDC1 EFNB2 GPI ORAI1 NOP16 PGK1 GNA12 GOLM1 MRTO4 LTV1 MLLT6 ELK3 BARX2 EGFR DLGAP5 SKIC2 F3 HJURP SLC20A1 FAM162A VAMP8 CEBPB ZMYND19 NRG1 ARL6IP1 DSG3 TXNIP CENPA COPG2 RALGDS UBALD2 AMIGO2 MXD1 COL4A2 KLF5 PGM1 PDLIM4 ITGA2 PAK1IP1 IL20RB ADIRF KRT6C FERMT1 PCDH1 CKAP5 RNF138 KNSTRN NOP56 CCN1 CDK2AP2 SF1 SAA1 BORA PALM2AKAP2 CALM3 SFRP1 TNFRSF12A CCNB2 PDZK1IP1 ALDOA RAB9A DERA IDH1 HSPH1 NET1 OSTF1 LCN2 GPSM2 FAM174C PLOD3 DCBLD2 EFNA1 SLC25A43 NR1D2 CDK1 NCF2 CLDN12 WDR74 KRT13 PUM3 TMEM9 AHCYL1 QSOX2 ECM1 SAMD9 IL1A KIF4A SOWAHC ABHD4 NINJ1 SURF2 CALR LRRC8A TSC22D3 ANLN FSTL3 SRPRB KRT15 BYSL KCTD9 SHLD2 ALDH3A1 CKAP2L EPB41L1 PRKAR1B CCNB1 CXCL6 PORCN PTTG1 IQGAP3 MANEAL COPS4 KPNA3 ACTG1 KLK10 TMEM97 REEP4 TGFA HSPB1 SRRM2 IFFO2 ADCY3 MYEOV KPNA2 P4HA1 SERPINB6 GPRC5B H1-0 SCEL TFPI2 TEAD4 H1-10 CDCA2 ANKRD40 ARL4C DSCC1 HIRA MCM3 WNT10A ACTN1 LRRC61 KLK8 CD9 FLNB KIF20A INCENP BIRC3 AQP3 ANXA1 MCFD2 NBR1 KRT5 GJB2 SYF2 HAUS4 CITED4 DDIT4 IGBP1 WDR5 MAX RRS1 PMEPA1 ARL6IP5 SQSTM1 CA2 ARRDC3 LYAR FDXR CDC25C RRP9 CAD MOGS CKAP2 FAABTP ID1 COQ5 ETV4 SLC4A11 AARS1 PSRC1 SOX7 CLDN4 CCNF ARLN TPI1 KRT6A FURIN ALDOC PFKL IRAK1 PDLIM7 FGFR3 MPZL2 MIMS2 SACK1D SRSF1 NCAPD2 LDAF1 CDCA8 FOSL1 S100A9 TOMM40 ITGB5 SCGB1A1 ZNF395 LSG1 S100A14 RHOV CKS2 NCLN GLUL HTATIP2 NDC80 JAG1 KRT8 AIMP2 FLNA LAMB3 EWSR1 ESRP1 YPEL5 RAB25 PTPRK TGM1 MCM10 CDKN1B GABARAP NUSAP1 LDHA SDC4 MARVELD1 NMB IFITM3 SLC37A2 PIMREG KIF20B TFRC HCAR3 YARS1 CYTH3 PSMB10 ALDH3A2 TGFBR2 EIF3J AREG THBS1 MT-ND4 GLTP KCTD11 PTHLH SRSF6 NFKBIA FHL3 NT5E ZNF207 ID3 SLC25A22 TOP2A CDC20 YRDC POFUT1 YTHDF1 TEF SNAI2 CTPS1 PELP1 VSIR UNG PPIF TSPAN1 SLC50A1 KAT2A CD44 TNFAIP2 NIP7 SRM DEGS1 CDKN3 IER3 HMMR SPRR1B SLC25A6 FKBP4 SLC25A32 KRT4 JMJD7 HSPA8 TNS4 KIF2C SACK1H RPP25L FAT1 CALB1 PDSS1 TNIP1 LPCAT1 PSMB9 HMGB2 SLC33A2 ATP2B4 HCAR2 FRMD3 SLC38A5 IL1B DSC3 EHF BNIP3L ASNS RNF26 LAMC2 PEX6 KRT19 ABCC5 TPX2 HSD17B4 MMP28 CAT SERPINE1 LAMA3 PDCD4 CCNDBP1 ANXA11 TUBA4A SHMT2 BTG1 UTP18 VKORC1L1 MYC KIF23 ZNF385A EXOSC4 CDC42EP2 CDK6 RAD21 MVP ACTB PTGR1 PLEK2 PUS7 CLUH ANO1 CKS1B VAV2 PLXNA1 DUSP7 CCNA2 MT-ND4L ELF3 CD24 WDR43 MYH9 TIPIN TRIB1 SLC29A1 BUB1B AKR1C3 PSAT1 UTP14A DVL1 STARD10 KIFC1 PTPN12 ATP1B1 CKB NEK2 ISG15 LYPD1 DPH2 IFNGR1 ENTR1 AURKA PHLDA1 CNTN1 BUB1 MSRB1 CRABP2 IGFBP3 RIPK4 WWTR1 PRNP KIF22 RSL1D1 CHPF2 ST6GALNAC2 NUCKS1 NDRG1 MPHOSPH6 NRARP MATN2 RAPGEFL1 KIRREL1 GRINA BRI3BP RACGAP1 PGAM5 SFPQ SPAG5 CCDC86 PROSER2 EPS8L2 SDC1 PDCD11 ZNF185 FST MYBBP1A PITX1 SCARA3 SLC43A3 AURKB IGFBP4 PLK1 PCK2 COQ4 PROM2 PIR POLR1B MMP2 ZFP36L1 TTK TGFBI HGH1 PNO1 TRAFD1 OLR1 FGFBP1 ANKS6 AKR1A1 ASS1 RETSAT FDFT1 RRP1B PLEC CLCA2 PVR LPCAT2 GPX2 ALDH1A3 DKK1 NUF2 FUBP1 PRC1 HINT3 FUS ARMC6 CXXC5 SRPX2 PGAM1 RALGPS2 PRSS8 LETMD1 MAT2A WDR77 HPGD ZC3HAV1 HSPA1A TMEM132A UBE2S CEP55 MYO1E SPON1 DEPDC1B PIH1D1 CLN6 CDCP1 SECTM1 DCAF11 HBP1 NOP2 RNF181 ITPR3 C3 LONP1 BLVRB DUSP6 LRRC58 CHAC2 LOXL4 KRT80 PPAN GLS SERPINB1 UBE2C SLC2A1 TRIM29 TNFAIP3

Column: 41598_2017_13765_MOESM2_ESM.xlsx-1xssUVR-ENSEMBL
Caption: the Illumina HiSeq. 2500 platform, a total of 0.6 billion reads were obtained from **1**  Supplemental Table 1
Genes (486): NET1 C3 COPG2 LRRC8A UBE2S LCN2 DUSP6 RIPK4 NUSAP1 YTHDF1 COQ4 ELF3 DSCC1 ARL6IP1 SRSF6 NCAPD2 HBP1 TRIM29 MYBBP1A AURKB IL1A KPNA2 RAPGEFL1 ECM1 TIPIN SRRM2 PRSS8 COL4A2 CXXC5 FLNA PGK1 IER3 ZC3HAV1 SLC2A1 PELP1 PTGR1 PPIF ID1 CCDC86 SOWAHC KRT13 QARS1 PTPN12 FURIN ST6GALNAC2 ZFP36L1 AQP3 NBR1 SRSF1 DVL1 PCDH1 YPEL5 KRT80 NCF2 GPX2 JMJD7 CDK1 CTPS1 CLUH PDCD4 YARS1 TOP2A CAT IFITM3 HSPB1 SCARA3 DCAF11 ACTG1 NR1D2 NOP56 SCEL EGFR TGFBI KRT8 CDK2AP2 CKAP5 ARLN CLN6 NUCKS1 FUBP1 ASS1 NCLN GJB2 UNG IRAK1 FST CDCA8 PLK1 PSMB10 LPCAT1 S100A14 NRARP TMEM132A RAB25 KIF2C LYPD1 PMEPA1 DEPDC1B TNFAIP2 WDR77 ISG15 HTATIP2 MPZL2 NOP16 LOXL4 MANEAL ALDH3A2 CDKN3 TNS4 SPRR1B FAABTP PEX6 SERPINB6 PLEC PITX1 UTP18 MOGS F3 RRP1B ANXA1 STARD10 KRT15 PTHLH TPX2 SLC29A1 EHF FGFR3 SPON1 AHCYL1 AIMP2 ALDH3A1 RACGAP1 TSPAN1 IFNGR1 PTPRK GLUL RALGDS HSPA1A POLR1B RHOV SRPRB MCM3 AREG MAT2A PUS7 RRP9 PORCN SERPINB1 RNF26 JAG1 ZNF395 MARVELD1 SDC1 KLK8 BORA BTG1 PUM3 MCM10 CKS1B GARS1 TRAFD1 TEF ARL6IP5 CLDN12 LETMD1 PSAT1 FDXR FKBP4 RPP25L LAMC2 DSC3 SDC4 EWSR1 GNA12 KRT6A HPGD CRABP2 FDFT1 KRT6C SFPQ WNT10A PRC1 SOX7 FLNB ENTR1 PDLIM4 P4HA1 PDSS1 CXCL6 YRDC COQ5 PDLIM7 TRIB1 NT5E PSRC1 LYAR DDIT4 CDC42EP2 PRKAR1B KIFC1 KIF22 BIRC3 BNIP3L ANO1 TMEM9 ATP2B4 PGAM5 HSD17B4 SLC4A11 CDC25C COPS4 GRINA MPHOSPH6 MAX SFRP1 MIMS2 INCENP PIH1D1 PAK1IP1 CEP55 KIRREL1 KLK10 CALR TUBA4A IDH1 PVR WDR43 FOSL1 SRM BRI3BP UBE2C CNTN1 QSOX2 SQSTM1 ARMC6 RAB9A THBS1 TXNIP CD9 MARS1 HINT3 NOP2 TOMM40 PGM1 CEBPB TSC22D3 CHAC2 KRT5 BYSL SLC25A32 SHLD2 MYEOV ARRDC3 TPI1 KRT19 CKS2 CCNB2 HIRA MYO1E PRNP ANKS6 LAMA3 ALDOC CENPA PTTG1 SACK1H REEP4 MYC ANLN KIF20A NUF2 NRG1 TGM1 FAM174C SCGB1A1 HCAR3 CHPF2 SLC37A2 ZNF207 WWTR1 LPCAT2 NINJ1 ARL4C KNSTRN FUS CLIC4 H1-0 CCNDBP1 CALM3 SF1 PCK2 NDRG1 LSG1 PROM2 PLEK2 TEAD4 PFKL EPS8L2 SLC38A5 IQGAP3 TNIP1 ETV4 AKR1C3 KPNA3 LTV1 NMB CAD SLC50A1 ITGB5 SAMD9 KIF23 UTP14A BUB1B ABCC5 DKK1 RAD21 MXD1 SLC20A1 SLC33A2 ADIRF SURF2 CDCP1 MCFD2 SNAI2 GABARAP AKR1A1 TTK CLCA2 OSTF1 ELK3 DSG3 TGFBR2 ADCY3 MATN2 ALDH1A3 ID3 TNFAIP3 KLF5 IFFO2 HCAR2 SLC43A3 SPAG5 PHLDA1 CCN1 HSPH1 HAUS4 DUSP7 SECTM1 SERPINE1 PPAN CCNB1 IGFBP3 EXOSC4 AARS1 SACK1D WDR5 NIP7 KCTD9 FAM162A ZNF185 BLVRB CKAP2L SLC25A6 NEK2 DLGAP5 PIR FRMD3 SARS1 KRT4 LRRC61 S100A9 HSPA8 DEPDC1 FHL3 ACTN1 ABHD4 FERMT1 PGAM1 NFKBIA GPRC5B CD44 TFRC CA2 MVP ACTB IL1B RETSAT VSIR CDK6 MRTO4 LDAF1 IL20RB CITED4 GLS PNO1 NDC80 HGH1 GLTP IGFBP4 PDZK1IP1 HMGB2 RSL1D1 ANXA11 SLC25A43 GPI LDHA DERA OLR1 CKAP2 CDC20 CDKN1B CD24 FGFBP1 ZMYND19 LAMB3 CALB1 TNFRSF12A CYTH3 TMEM97 CCNA2 PLOD3 ANKRD40 ZNF385A AURKA DEGS1 WDR74 RRS1 CCNF MSRB1 FSTL3 CKB KAT2A VAMP8 IGBP1 SAA1 DPH2 POFUT1 GPSM2 MMP2 PLXNA1 EPB41L1 PDCD11 RNF181 MMP28 SKIC2 PROSER2 SLC25A22 HMMR ALDOA ESRP1 GOLM1 KCTD11 ATP1B1 AMIGO2 TFPI2 H1-10 UBALD2 ITPR3 ASNS LRRC58 CDCA2 EFNA1 EIF3J MLLT6 HJURP SHMT2 DCBLD2 KIF4A SRPX2 TGFA SYF2 KIF20B BARX2 RNF138 RALGPS2 VKORC1L1 PIMREG PSMB9 ITGA2 EFNB2 BUB1 CLDN4 VAV2 LONP1 FAT1 MYH9

Column: 41598_2017_13765_MOESM2_ESM.xlsx-5xssUVR_3-Name
Caption: the Illumina HiSeq. 2500 platform, a total of 0.6 billion reads were obtained from **1**  Supplemental Table 1
Genes (146): SPRR1A NOP56 AIMP2 GADD45A NDRG1 FN1 GPX2 GCLC SLC20A1 XBP1 SCEL SLC4A2 YOD1 AKR1C2 CARS1 SLC1A5 RPUSD1 PNISR TRIM26 VSIR IARS1 AKR1C1 EIF5 NUFIP2 KLK10 GPRC5A ATP2B4 IFI30 CLIP4 ZFC3H1 AMIGO2 ADAMTSL4 UGCG ALDH3A1 SNX33 BCL10 HCAR2 CYP4F11 GABARAPL1 OSER1 SRSF3 SAT1 BTG2 LCN2 TNFAIP3 SACK1A IRF6 PROM2 HAS3 NAB2 STARD4 HJURP HSPA5 SPRR1B TGM1 PLK2 TRIB3 ALDOC CYP1B1 AARS1 SFPQ MXD1 SERTAD2 MIMS2 IFFO2 TUBA4A CLDN4 AQP3 OXSR1 MAOA VEGFA IL1RN ZNF185 MTHFD2 ATF4 OLFML2A EXOSC4 BCAM MINK1 ZC3HAV1 SLC4A11 KLK13 ADIRF H1-2 ABCC5 GPRC5B MT-CYB LTB4R IFIT3 DUSP10 AREG AMOTL2 P4HA1 MPC1 UBE2J1 CLU AMOTL1 F3 RASA4 MYEOV TXNIP MTHFD1L XPOT FOSL1 OASL MRTO4 ERMP1 SLC12A6 FOXE1 ERRFI1 FGFBP1 NGFR LSG1 PSAT1 PIK3R2 THBS1 DKK1 EGR1 H2AC6 KRT6A IGFBP3 PTGS1 ANXA10 ZBED2 H2BC12L ALDH3A2 ABCF2 PHGDH TXNRD1 MBOAT2 YARS1 BCL2L2-PABPN1 SLC35C1 UTP14A FERMT1 AKR1C3 ITGA2 ZFP36 KLK11 FUS TARS1 CLIP2 ZC3H12A PHLDB2 RRS1 SEMA3F

Column: 41598_2017_13765_MOESM2_ESM.xlsx-5xssUVR_3-ENSEMBL
Caption: the Illumina HiSeq. 2500 platform, a total of 0.6 billion reads were obtained from **1**  Supplemental Table 1
Genes (147): FUS TRIM26 P4HA1 SNX33 IGFBP3 KLK11 ZC3H12A NOP56 SPRR1B PSAT1 CLIP4 RPUSD1 MPC1 NGFR XBP1 MRTO4 MYEOV FERMT1 ATF4 AQP3 KLK10 FGFBP1 EXOSC4 CLDN4 PHLDB2 CLIP2 ZFC3H1 ZC3HAV1 SLC12A6 NDRG1 SLC1A5 SFPQ AMOTL1 ATP2B4 MAOA LSG1 CLU PTGS1 MTHFD1L AKR1C2 GPRC5B NAB2 STARD4 GCLC RASA4 CYP1B1 F3 ABCF2 TRIB3 UTP14A ZFP36 ANXA10 EIF5 UBE2J1 SACK1A GADD45A UGCG SAT1 SPRR1A MINK1 IRF6 TARS1 ADIRF AMOTL2 ERRFI1 IARS1 YOD1 LTB4R MXD1 HAS3 OASL NUFIP2 TXNIP ABCC5 GABARAPL1 KLK13 AKR1C3 TGM1 AARS1 AKR1C1 PROM2 MTHFD2 ALDH3A1 XPOT ITGA2 ZBED2 HSPA5 H2BC12L OSER1 DUSP10 PHGDH RRS1 AMIGO2 PIK3R2 GARS1 BCL10 GPX2 AREG TNFAIP3 OLFML2A ALDOC FN1 KRT6A BTG2 MBOAT2 FOXE1 SRSF3 MARS1 PNISR YARS1 IFFO2 TXNRD1 MIMS2 SLC35C1 EGR1 FOSL1 OXSR1 ERMP1 BCL2L2-PABPN1 TUBA4A SCEL SLC4A2 AIMP2 ALDH3A2 SLC4A11 CYP4F11 H2AC6 SEMA3F HCAR2 GPRC5A IFIT3 VSIR PLK2 H1-2 SLC20A1 DKK1 IL1RN VEGFA ADAMTSL4 ZNF185 LCN2 CARS1 BCAM SERTAD2 IFI30 HJURP THBS1

Column: 41598_2017_13765_MOESM2_ESM.xlsx-5xssUVR_6-Name
Caption: the Illumina HiSeq. 2500 platform, a total of 0.6 billion reads were obtained from **1**  Supplemental Table 1
Genes (951): CCDC86 PPTC7 RRS1 NET1 ALOX5 GPRC5A CLDN4 PRMT5 NGFR HINT3 KIF2C SPRR1A LTBP3 TMEM14B CCNB2 TRAFD1 PERP HBP1 DDX1 KLK10 WTAP NMU ATG4D CYP4F11 AKR1C1 IRX2 MRTO4 TM4SF1 KRT5 PROSER2 COPRS HCAR2 TRIR DDX49 PITPNM1 GOPC SLC38A5 ABHD4 CAMLG CCDC51 PLK1 ITGAV ERCC5 UTP18 PPP1CB NOL7 NBR1 PSMG1 HSPA8 SERPINE1 NT5C3B IRF6 FOXQ1 PUM3 WDR46 PNO1 RARG RUMY4 MYH14 BRMS1 GEMIN4 ITGB5 TTC9C PPT2 LYPD3 EHF OGDH PDZK1IP1 CD46 NEK7 KLK8 SLC16A5 TRMT1 PTP4A1 MYO18A EMP2 LMO7 FTSJ3 TUT1 SRSF3 TRMT10C NPM1 RRP7A NAE1 HMMR TCEAL1 PLEKHG5 IGFBP3 HAS3 LYAR SERPINB13 CAT BCL2L2-PABPN1 POLR1F TRIM16 MT-ND2 PTPRF CBR1 UBXN7 DEPDC1 ASPH NUF2 SURF2 METTL25B WDFY1 NFKBIA ABLIM1 CA2 ASNS HBEGF NEMP1 SIVA1 CCDC47 LPCAT2 CYP1B1 NDC1 NOP14 ZMIZ1 UNC5B RAB5B TOMM22 ATP2B4 BAZ2A ABCF2 LRP1 LMNA ATL3 TRMT6 TINF2 B4GAT1 DNMT1 ASS1 WDR77 ACTB DRG1 ARFGAP3 TOR1A BARX2 MINK1 FUS KIF20B RBBP8 HES1 AP3D1 ITGA2 ETF1 ID1 CHAC1 XPOT SUN2 IL1A KIF14 COL12A1 SRSF1 RASA4B ADCY7 PARP4 PMAIP1 SP1 GLRX3 ZNHIT2 SPINT1 SRRT WSB1 HK1 HSPA1A SLC12A6 PTPRK CRABP2 RBM3 CAPG SAT1 CALB1 GBP3 NABP2 HNRNPM ZNF395 GATAD2A EPHB3 TMOD3 C1orf116 CIAPIN1 YIPF5 MIX23 DEGS1 MARCKSL1 PPL MKRN1 ABCF1 CENPA ACTG1 TRIP10 CDK4 GNPNAT1 CAD ARL6IP1 CNTN1 RBFOX2 PGK1 SCNN1A AMOTL2 HGH1 DLGAP5 RRP9 P2RY2 IRF2BPL TSPAN1 DCAKD CDC20 TSEN15 CSNK1G2 TNFRSF21 PDLIM7 PRSS8 KLHL12 ESRP1 PLEK2 PAGR1 IARS1 MT-ND1 ELF3 PPP2R5D HAUS4 PNPT1 TSR1 MKI67 TIMM23 SRM RBMX CDKN1B PTGS1 BRIX1 RXRB PMEPA1 UCHL3 NAB1 MTDH PTK7 PLD2 MRPL12 CISD3 ANXA3 LTB4R GNL3 CDV3 DDX18 BUB1 LAMA5 LTV1 KYAT3 TXNIP MYBBP1A TNS4 ZNF185 PTK6 GPC1 DNAJA1 TNFRSF10A UNG SULF2 SPON1 MTHFD1L JUN NECTIN4 COPS3 SRPX2 MSANTD3 DNAJB11 DNM2 FHL3 PLCD3 ATP6V0E1 CKB BMS1 CDKN1A NIFK NOL8 RSRC2 TGFBR2 NINJ1 WDR74 SH3BP1 IFRD2 SF3A3 DHTKD1 AMIGO2 MRPL36 BUB1B ARHGEF19 LTBP4 CNTRL MSMO1 CDK7 NFE2L3 EME1 UBTF ITPKC DPH2 PAK6 RRP36 NUSAP1 AQP3 LAMC2 DDX42 GLUD1 RABGAP1 SMAD3 SSH3 PHGDH NOP58 PLIN3 FGFBP1 RABGGTA LRP11 PPP2R5A SLC1A5 GALNT5 MIB1 M6PR ABCC5 ANKZF1 IFI30 AHNAK MAT2A SRSF2 DUS1L NHERF1 PHF13 PES1 VAV2 GABARAPL1 CLU CCDC28A TRIB3 TTC1 PAQR7 DUSP5 DKC1 TNFRSF1A TGFA CCN1 PSPH MYBL2 DCTPP1 PTTG1 PNPLA2 UTP6 EIF5 TRIM56 CERS2 HSPA9 DSC3 IRAK1 TSR3 SQSTM1 CDC25B CARS1 MRPL15 FARSB MRPL3 KLK11 ASNSD1 APEX1 CAV2 PIM3 NT5C2 INO80 NT5E PVR LRRC61 C6orf132 HJURP GJB2 FAM89B ID3 RNASEH1 AGRN DHX33 EIF3J ATAD3A DDB2 AKR1C3 ALDOA UTP14A TKT CELSR2 UPF3B PDLIM4 FST IFIT3 WNT10A SCARA3 CPNE1 PPIF ALDOC VAMP2 SLC25A13 DHRS1 CCNQ SCEL HSPA5 PSAT1 SDHA ZNF385A EVPL PITX1 SF1 PPARD SAA2 AMOTL1 ARSI DCBLD2 UPP1 IQGAP3 TOMM5 TXNRD1 ZNF593 LY6K CYP2S1 OLFML2A ATIC IGSF8 BOP1 CDC42EP2 CCNA2 TIMM8B CITED4 UGT1A6 RPL7L1 ARHGEF16 PCDH1 PIR KREMEN1 TPRA1 TARS1 STN1 MXD1 PGAM5 DUOX1 COL4A1 INSIG1 PALM2AKAP2 ADAMTSL4 CD68 ATAD1 E2F1 OXSR1 PHF23 ABCA2 EIF2S2 AP2A1 CLCA2 HEATR1 MXRA5 FOXE1 MPZL2 SLC2A1 TEAD4 CARHSP1 SENP3 AKIRIN1 KIF20A THEM6 ZNFX1 HIRA TRIM26 IMP4 AHNAK2 CENPF FLNA NOL11 SLC45A4 CKLF BCAM AURKA COX6B2 TIMM9 BCL10 UBE2C MIS18BP1 KRT18 FURIN NUCB1 SLC39A6 MTERF3 MRPS35 SLC4A2 TUBB2A SRSF6 CXCL1 PORCN INTS5 INPP1 MAP3K6 HCAR3 SRSF7 GRB7 CD82 IFRD1 MIMS2 PHLDA1 ABHD17C FERMT1 KITLG ELK3 CD24 NCF2 TTK PISD SRPRB P4HA1 LYPD1 ALDH3B1 NCAPD2 SLC20A1 MMP28 LRATD2 FAT2 SLX1A LCP1 OVCA2 ALDH3A1 NFKB1 JAG1 PROM2 HTATIP2 CTSD GLTP ARAP1 TSC22D3 KIF4A KRT14 GCLC CCDC14 LDAF1 EIF1AX PEA15 GSR VSIR BLVRA TMEM223 ARHGEF3 IGFBP6 MCM3 CAMK2G UPK3B CCT6A FOSL2 MRPS17 LAMB2 MAPK3 STEAP1 SFPQ DCUN1D5 KCNK5 SNAI2 ALS2CL TIMM10 VAT1 PCK2 NOP2 CLIP2 NECTIN1 CARD19 RTKN DNAJC9 KLK13 LRRC59 IL1RN FN1 ANXA1 SLC18B1 PBK BRD8 SHMT2 PLAAT4 DHFR ACAT2 LSG1 SUN1 GSPT1 CGN MAGEF1 RUMY2 POLR1C NDE1 ELMO3 FGFR3 SLC38A1 TCAF1 RETSAT MCFD2 SDAD1 CTPS1 GPRC5B PTPN12 TPRKB ARL8A CYSRT1 DOLK ZNF598 AARS1 FUT8 KLHL21 NOL10 UPK3BL1 POLR3K PPRC1 THAP12 SLC29A1 BNIP3L ZMPSTE24 RBL2 TUT7 SDC4 RAPGEFL1 EXOSC2 RPUSD1 FSTL3 UTP4 RABEPK C1QBP DKK1 FABP5 TMEM179B CDC42EP1 BCL2L2 MTRR HPS3 LRSAM1 ATP6V0B DEF6 GOLGA2 AKR1C2 KRT13 PPP1R14C TEX261 ANLN AMD1 AMTN KRT7 DUOXA1 PI3 UHRF1 KRT6C NOLC1 SNRNP25 MSRB1 NHSL3 GM2A MT1E TOM1L2 NUFIP2 ANXA8 JTB TRIM29 TAF15 DHX9 NME1 ITM2B GPI GPX2 LLGL2 ARL4D PGP BAG3 TFRC DNAJC5 MPC1 ANKRD40 MCM10 EWSR1 TIMM44 MRM2 ANKRD10 IRF1 DUSP12 SUPT6H INF2 IER5 LUC7L3 RAB35 MUC1 NUCLEOLIN ACSS2 EIF4A2 DDX39A TUBA4A CCNG1 ZNRD2 NMRK1 NAT10 TFAM BTG2 YOD1 GTF3A DSP OSER1 KIFC1 MMP2 ELOA BAHD1 HSPA1B TGFBI SNX33 ECM1 DGKA CKAP2 NIP7 E2F4 FMR1 SPAG5 PLEKHF2 DHCR24 EIF4EBP1 GRPEL1 FXYD3 PIM1 ADGRG6 EPB41L1 CKAP2L YARS1 NEK2 TMEM132A NAB2 GCNT1 CAVIN3 ESPL1 HMG20A MVP CCT2 KRT15 ADIRF WDR43 RUMY3 TNFRSF12A NSUN2 JAG2 DCAF11 CLIP4 GBP6 ISG20L2 ANO1 CYP51A1 TMX2 PIAS3 PDLIM1 TNRC18 ZFC3H1 VOPP1 ZNF358 IPO5 PAK1IP1 ZNF488 DDX60 ULBP2 SEMA7A PJA2 LY6E ODC1 IER3 SACK1A PRPF4 MLLT1 SYNCRIP RSL1D1 TOP2A SLC4A11 NPC1 KREMEN2 SLC35F6 U2SURP RALBP1 DAG1 PTGR1 GTF3C6 FRMD3 ZFP36 IGSF3 PYCR1 FAM120AOS F2R TOMM40 KNL1 CALM3 SURF6 WDR5 SEMA3F DUSP10 C19orf53 MATN2 POP7 MRPL57 KRT6A PRR11 YARS2 PTHLH XPO5 NUDC COL17A1 EIF4G2 IPO4 ABI1 TMEM63B RALGDS SLC25A32 PNISR TSN ZFR TIMCC HMGB2 SERTAD2 EBNA1BP2 SLC43A3 POLR2L WASF2 NCBP1 EFNB2 SUCLG2 IP6K2 EHD2 PDCD4 MBOAT1 CDKN3 MT-CYB PSRC1 CHEK2 MZT1 BYSL CD9 HPGD AHCYL1 REPIN1 STARD7 PUS7 NOP56 HLA-E ALDH3A2 DTX2 NDUFAF8 RASA4 IL6ST CDK1 RALGPS2 FAM162A SQOR BLVRB LAMA3 BOD1 NCOA3 SEPHS2 PDCD11 NOC4L ATP1A1 EXOSC4 RAD21 SEMA4B PRPF19 ERMP1 REEP4 ALDH1A3 MTHFD2 HNRNPAB ZMYND19 VEGFA CELSR1 DTX4 PRRG4 PKP1 NTN4 STMN3 OAT MAOA YPEL5 PRKAR1B CBX6 PRC1 WBP2 ZBED2 MALL SDC1 PODXL STARD4 LARP1 ATF4 CRIP2 IFITM1 TOB1 PCIF1 AGPAT5 TNFAIP3 TASOR2 TNFRSF10B PLRG1 SLC35C1 PYGB PDCD2 TRERF1 NCLN SLC71A2 NOP16 RLIM RHOV PPP1R8 TGM1 INCENP DSG3 TJP2 RALB H2AC6 SFXN3 MPDU1 SLC50A1 NDRG1 STAT2 DDX21 TSC22D4 SEC61A1 AIMP2 PRIM1 NDFIP2 DDIT3 CKS2 WFDC2 USP1 PPAN UGCG FAM234A XBP1 TIMP2 H2BC12L SERPINB3 SLC39A14 UBE2H TACSTD2 MRPL20 EPS8L2 PLEC ZC3HAV1 RASSF7 GPS2 ACTN1 KHNYN LRG1 SCRN2 PSME3 OSTF1 SLC44A2 ARHGAP5 ANXA10 POFUT1

Column: 41598_2017_13765_MOESM2_ESM.xlsx-5xssUVR_6-ENSEMBL
Caption: the Illumina HiSeq. 2500 platform, a total of 0.6 billion reads were obtained from **1**  Supplemental Table 1
Genes (950): RASA4 CCDC47 HSPA8 ESPL1 THAP12 TRMT10C TM4SF1 DSC3 NTN4 PSAT1 NOP2 TTC9C EPHB3 GPI ELMO3 KIF20B TOMM5 MSRB1 EPB41L1 CARS1 SLC38A5 EXOSC2 SPON1 MARS1 ARHGEF16 EBNA1BP2 IGFBP6 CDKN3 MYO18A DDB2 ERCC5 PPRC1 BAHD1 SDC1 GM2A SF1 CELSR1 TUBA4A KIF2C CALB1 SNRNP25 EHF RBFOX2 SLC4A2 NT5E DEPDC1 TRMT6 RALGDS GTF3C6 PARP4 TFRC PLK1 SLC25A13 PNO1 ZNF598 KHNYN PRMT5 COX6B2 H2AC6 CSNK1G2 PAK1IP1 TKT IL1RN PSRC1 C19orf53 TIMM44 P2RY2 IGFBP3 RPL7L1 SEMA3F SENP3 TRERF1 SDC4 RUMY2 PPP1R14C DAG1 CXCL1 FUT8 STN1 CAT ASNS RHOV BTG2 ELOA SLC2A1 DUSP5 ZMIZ1 NAB1 PDLIM7 PPT2 YPEL5 MSANTD3 PTPRK ALDH3A2 SMAD3 CRYBG1 WSB1 COPS3 SULF2 RBBP8 TFAM MTHFD1L PCDH1 LRG1 NCOA3 DGKA SLC20A1 AGPAT5 HBEGF F2R UPF3B FTSJ3 KLK10 LAMC2 GNL3 STMN3 PITX1 LARP1 LRATD2 DHRS1 PROSER2 ODC1 CELSR2 KRT13 DTX4 HBP1 SQOR RAPGEFL1 ANKRD10 CDC20 ATAD3A PPTC7 ZFP36 ZNF385A KIF14 NOL7 CRABP2 GABARAPL1 TIMM23 CDC42EP2 AP3D1 RABGGTA EIF1AX ZBED2 RAB35 DHX33 TSN RALGPS2 TXNRD1 PLEKHG5 UBTF GCLC HTATIP2 NUDC PRR11 BUB1B CDC25B TNFRSF12A H2BC12L JAG2 CARD19 PDCD4 CD9 MMP2 CDV3 RRS1 NDRG1 TOP2A ITGA2 NDC1 GLRX3 PAQR7 CNTN1 CKAP2L TSC22D3 CGN PNPLA2 ECM1 GBP3 ATP6V0B U2SURP TRIM26 WDFY1 OGDH AURKA MXRA5 MPDU1 HEATR1 PLIN3 NEK2 SLC16A5 MRPL15 ZNFX1 DUOX1 ANXA3 SEC61A1 IER5 MAP3K6 SLC25A32 SHMT2 TIMCC ZNF185 POFUT1 MAPK3 YARS1 PTGS1 SLC35C1 TTC1 BUB1 TUT7 EIF4EBP1 ATIC WDR43 NAE1 FERMT1 IRF2BPL RNASEH1 FURIN PJA2 RABGAP1 DOLK PMEPA1 SP1 NGFR GALNT5 ALDH1A3 CTSD ZNRD2 LYPD3 TSR1 MRPL57 MRPS35 MRTO4 NPC1 LAMA3 PTHLH MVP KLHL12 HSPA9 LRSAM1 DDX49 TACSTD2 TIMM8B MRPL36 RPUSD1 HMGB2 PPP1R8 GPRC5B KREMEN2 INTS5 LLGL2 INO80 SURF2 DKC1 KLHL21 BMS1 SLC1A5 NEK7 SIVA1 MATN2 ARFGAP3 ADIRF WFDC2 TCAF1 FGFBP1 DCUN1D5 PISD MTRR PIM3 TSR3 EIF2S2 DNM2 HSPA5 NUCB1 PTPRF UBE2C HCAR2 MKI67 NOP56 GSR NUFIP2 ELK3 CDK1 MTERF3 TMEM63B SYNCRIP TMX2 SLC4A11 PHLDA1 CLIP2 FXYD3 CPNE1 CD82 PHF13 UHRF1 DDX18 CYSRT1 BOD1 RASSF7 P4HA1 PSMG1 SCEL CCDC28A TOR1A KRT14 CNTRL CAPG TNFRSF21 UPK3B TTK MYBL2 KLK13 HJURP CCNQ DSG3 CCT2 HNRNPM PGK1 WTAP AHCYL1 HAUS4 CISD3 DUS1L WDR74 CYP1B1 ABHD4 EHD2 DUOXA1 TXNIP NBR1 TOMM40 CAVIN3 TNFRSF10B PTTG1 SERPINE1 SACK1A NIP7 AKR1C1 PTPRS MXD1 ARSI AGRN ITPKC BCAM PLAAT4 ZMYND19 KRT18 E2F1 TOM1L2 RBM3 DDX1 SRSF3 TRIR HK1 CYP51A1 IGSF3 EWSR1 CCDC51 PLD2 KIF20A KRT7 PPP2R5A HCAR3 OSER1 NPM1 E2F4 CENPF POP7 GPX2 SCRN2 POLR3K BLVRA MALL SRSF1 LAMB2 CDKN1B SERTAD2 MYH14 PRSS8 SPRR1A IFI30 KLK11 ATP6V0E1 INPP1 CERS2 BRD8 KCNK5 BCL2L2 UTP6 BCL2L2-PABPN1 ADAMTSL4 HES1 COPRS TRMT1 CCNB2 GARS1 GEMIN4 IL1A DCTPP1 MINK1 RAD21 ACTN1 TEAD4 GATAD2A GOPC PGAM5 DEF6 DDX42 JTB PORCN IRAK1 ABCF1 PDZK1IP1 GCNT1 ACSS2 WBP2 RALBP1 TPRA1 IQGAP3 DCAF11 RXRB PLRG1 SLX1A DNAJB11 CKS2 ATAD1 CD68 INSIG1 PRC1 PROM2 ACAT2 ADCY7 PDCD2 LUC7L3 PIR DSP SPINT1 TIMM9 B4GAT1 VAT1 DNAJC9 EME1 SQSTM1 SLC18B1 NECTIN1 USP1 TNFRSF10A PLEK2 KIF4A XPO5 MBOAT1 EIF4G2 RBMX TSPAN1 COL12A1 SLC29A1 DHCR24 VEGFA TGFBR2 LRRC61 MMP28 ARHGEF19 LMNA MUC1 ISG20L2 NAB2 PLEC CITED4 TJP2 FN1 CRIP2 TNFAIP3 PUM3 PUS7 NHSL3 LY6E MCM10 NAT10 PPAN WDR46 RUMY4 ID3 IP6K2 FLNA MLLT1 GPC1 FMR1 LPCAT2 UPP1 TMEM179B DHX9 C1orf116 RLIM UNC5B ATF4 TINF2 CLCA2 NOL8 REPIN1 FST MRPS17 GTF3A RABEPK SNAI2 REEP4 MSMO1 CKLF MIS18BP1 KREMEN1 NOP58 SRSF6 KIFC1 SRM GLUD1 SLC50A1 DDX60 ACTG1 LMO7 MRPL20 IPO4 YARS2 ETF1 LTBP3 ALDH3B1 FAT2 PPIF PTGR1 ABLIM1 FRMD3 SUN2 AMD1 PITPNM1 NSUN2 SRPRB HMMR KRT15 SH3BP1 SNX33 SLC43A3 CD24 SF3A3 TGM1 PRRG4 NHERF1 RUMY3 NCBP1 EIF3J ARL8A BRMS1 PTPN12 PSPH PODXL DCBLD2 UNG PYGB ZFR CCDC86 FOXQ1 RTKN CTPS1 ASS1 IFIT3 PCIF1 SLC44A2 PRPF4 FAM120AOS VAV2 PPP1CB ALDOC NCLN HPS3 CHEK2 SFXN3 OLFML2A DKK1 FAM89B NDE1 NOL10 TSC22D4 RSL1D1 ARHGEF3 XBP1 FGFR3 SRSF2 SLC12A6 TIMM10 ARL4D MARCKSL1 METTL25B TNRC18 CIAPIN1 TGFBI NINJ1 NME1 YOD1 DHTKD1 SLC71A2 DEGS1 CDK7 FABP5 PDCD11 NFKBIA NT5C2 TMEM14B ANO1 OSTF1 ATG4D TMEM223 LRP11 EMP2 AKR1C3 DUSP10 HPGD GPS2 LRP1 MZT1 CALM3 TPRKB AMTN CCN1 NCAPD2 UBE2H DLGAP5 ATL3 BNIP3L ANXA1 KNL1 MIB1 OVCA2 LY6K CYP4F11 BAZ2A PVR SLC39A14 NMU MPZL2 COL17A1 NDFIP2 MRPL12 FARSB FOXE1 DCAKD GSPT1 DHFR HSPA1B CYP2S1 TMOD3 PTK6 MCM3 NOC4L BOP1 FOSL2 SDAD1 ZNF488 TSEN15 AP2A1 NABP2 RRP7A PAGR1 GRPEL1 ZNHIT2 SEMA7A BYSL C1QBP LYPD1 CBR1 EIF5 ANXA10 CAMLG MTDH NOP16 ACTB PLEKHF2 CDK4 INF2 PRPF19 ELF3 ASPH TMEM132A ZMPSTE24 BRIX1 PTK7 ASNSD1 STAT2 TARS1 ALOX5 PHF23 IL6ST PNISR SUCLG2 AMOTL1 IPO5 TRIM56 UTP18 DDX21 ABCC5 ZNF395 TCEAL1 MKRN1 NOL11 IMP4 MAOA HGH1 MRPL3 ID1 PGP PPP2R5D DNMT1 JAG1 IRF1 CCNG1 EFNB2 PPARD STARD4 EXOSC4 IFRD2 NOLC1 MAGEF1 TRAFD1 DDIT3 COL4A1 IRX2 NUSAP1 TAF15 DUSP12 PIAS3 RRP36 ALDOA SFPQ ZNF593 SCARA3 PTP4A1 TNFRSF1A MYBBP1A TRIP10 HNRNPAB TOMM22 PHGDH RETSAT ALDH3A1 OXSR1 GPRC5A CLIP4 CA2 UPK3BL1 PPL NET1 GBP6 NIFK SAT1 CLDN4 ANLN SURF6 ULBP2 RARG INCENP PBK ESRP1 IGSF8 HAS3 MRM2 IFRD1 TGFA TEX261 PI3 PSME3 ANKRD40 ARAP1 TRIM16 TASOR2 PLCD3 POLR1F ATP1A1 LTB4R ARHGAP5 BCL10 HINT3 NCF2 ZNF358 TNS4 PCK2 ADGRG6 PNPT1 UGCG CCT6A CKB PERP CLU ERMP1 BARX2 JUN BLVRB EPS8L2 MAT2A PES1 PEA15 OAT NUCLEOLIN PYCR1 RSRC2 MCFD2 NOP14 SRSF7 PKP1 BAG3 KRT6A AMIGO2 SRRT M6PR DNAJC5 NECTIN4 WDR5 TRIB3 ZFC3H1 UBXN7 SSH3 ABCA2 SERPINB3 MPC1 SCNN1A STEAP1 MIX23 ALS2CL WNT10A DTX2 CKAP2 CAD VOPP1 PMAIP1 THEM6 SAA2 VAMP2 PDLIM4 ITGAV AHNAK2 POLR1C NDUFAF8 CENPA UTP14A PIM1 EIF4A2 IFITM1 SERPINB13 POLR2L SLC38A1 UGT1A6 HIRA CCNA2 LTBP4 AARS1 MT1E VSIR EVPL TUBB2A GJB2 CAV2 AIMP2 CHAC1 RRP9 KLK8 CD46 TUT1 SEMA4B SPAG5 AHNAK TRIM29 DPH2 RBL2 YIPF5 GOLGA2 LDAF1 MIMS2 HMG20A AKR1C2 UCHL3 FAM234A ARL6IP1 NFE2L3 DNAJA1 LSG1 APEX1 WASF2 SUPT6H CCDC14 ITGB5 FSTL3 CAMK2G SARS1 ABCF2 TOB1 MTHFD2 LRRC59 ABI1 RASA4B KITLG ZC3HAV1 PRKAR1B FUS DRG1 GRB7 UTP4 SDHA LYAR LTV1 FAM162A CARHSP1 CDKN1A NFKB1 PDLIM1 DDX39A CDC42EP1 LAMA5 AQP3 SLC45A4 HLA-E STARD7 AMOTL2 ITM2B RALB SRPX2 NT5C3B NMRK1 ANKZF1 AKIRIN1 KRT6C C6orf132 HSPA1A NEMP1 IARS1 IER3 KRT5 SLC39A6 RAB5B FHL3 LCP1 SUN1 CBX6 ABHD17C GNPNAT1 PRIM1 NUF2 TIMP2 XPOT SLC35F6 WDR77 SEPHS2 KYAT3 GLTP ATP2B4 IRF6

Column: 41598_2017_13765_MOESM2_ESM.xlsx-5xssUVR_12-Name
Caption: the Illumina HiSeq. 2500 platform, a total of 0.6 billion reads were obtained from **1**  Supplemental Table 1
Genes (1277): MINK1 CD44 TFAM SRSF4 HGS MIDN DCAKD TRIM16 TRA2B NAE1 DKK1 ALOX5 PIK3C2A SIVA1 BCAM SLC27A4 ORAI1 RAB14 SLC16A5 CAT ATP1A1 MBOAT1 MRPL36 MRPL33 PTGS1 PKP1 HIRA ST6GALNAC2 RPUSD1 PRPS1 TNPO1 GBA1 TMSB4X SCNN1A TIMM17A FABP5 OCIAD2 KEAP1 MXRA5 ANXA1 DNAJA1 CBR1 TXNIP ZBTB2 UNC5B CDCA3 U2SURP YTHDF2 RSL1D1 ABCF2 THAP12 ACTN1 GTPBP4 LRP11 IGFBP6 MRPS2 PSME3 SENP3 SCPEP1 FARSB CDK2AP2 PCDH1 ANO1 NUF2 PIEZO1 KMT2E GPC1 RACGAP1 TKT CITED4 H2BC12 TRIM56 LETMD1 WDFY1 SLC3A2 M6PR HPS3 EXOSC4 EIF2AK4 CBX5 TNS4 EXOSC2 ZNF358 EWSR1 IFITM3 ZFP36 PNO1 TEX261 TUBA4A NET1 NT5C3B MRPL3 SPRR1B YPEL5 AURKB CKLF SCARA3 HK1 ZC3H11A AMD1 SRRT CCDC9B TMX2 SPON1 ATP13A2 CCNB2 PFDN4 PMAIP1 RHOV HLA-E KIF4A RAI14 MIF4GD LSG1 NOP16 POFUT1 DDIT4 S100A14 SEMA4B TINF2 ZNF593 DUSP12 SERPINB6 PGD MTHFD1L GABARAPL1 CSTA CLU AGRN AMTN MRPL15 TRIM29 LPCAT2 CDKN1B MVP POLR1C STARD10 DSG3 DKC1 ARPC5L PRRC2A HMG20B TRERF1 CORO2A FAT1 HJURP SURF2 FMR1 CALB1 EPHA1 ECT2 GALNT5 GLRX3 LAMA3 ESF1 DTL LRG1 ABLIM1 FOXQ1 MDK LLGL2 PRKAR1B ADAMTSL4 ATP6V0B CCDC14 TMEM181 TIMP2 LARP1 TEX10 HAUS4 EIF5B LDAF1 EIF1AX F11R SYNGR2 MTHFD2 IQGAP3 H1-10 NDRG1 GTF3A IGFBP3 CD9 BLVRB TUT7 SERPINE1 SQSTM1 UPK3BL1 ETF1 STRIP2 HMOX2 NGFR LRATD2 SLC38A5 CKS1B TSTD1 BCL2L2 THEM6 ANKZF1 NHSL3 NDE1 CENPA IER3 H2BC12L CENPF KIF11 CIAPIN1 SNX33 KRT6C SKA3 OGDH IFITM1 KLK11 NIPA2 TMCO1 EXOC1 IL6ST UBLCP1 HSPA8 ZER1 SPINT1 VSIR KHNYN DDX18 DGKA PDHB KCTD12 GLUD1 SERTAD2 BAZ1A ANKRD52 HUWE1 EIF3M SLC37A2 POP7 BBLN IMP4 MIB1 CTDSPL PAK1 CBX6 WDR5 BIRC3 DCTPP1 RALGDS SF3A3 TRIP10 WNT10A LDLR UTP18 SAT1 RBMX PPP1R13L DDX60 ABHD4 CAP1 VSNL1 PPIF HLA-A GPS2 GPRC5B PNPLA2 AIMP2 CCNQ SFPQ CEBPZ HES1 SUCLG2 DDX1 CACYBP RALBP1 SLC45A4 TARS1 NOC3L SLC2A1 TRIO DGCR2 TMEM63B BRIX1 HEATR1 ACSS2 HCAR3 PTDSS1 FAM234A YTHDF1 B4GALT5 RRP36 IFI16 NSMAF BYSL DHTKD1 HRAS TRMT1 HMGB2 AKAP1 PORCN TCAF1 SACK1D BOP1 EEF1E1 FTSJ3 SCAMP2 GCLM ALYREF MSANTD3 PRMT5 KRT18 MFSD6 MTDH PAQR7 PPP2R5A BMS1 DCUN1D5 ATP1B3 GSTK1 CDK4 TXNDC9 ERCC5 TRMT6 TSPAN13 FAM20C KLF5 CDCA7L PSRC1 PLEKHF2 KNL1 GOT1 UPK3B TMEM9 RANBP2 HPGD MATN2 TMEM179B NOP14 ELF3 EME1 PRELID1 NCOA3 GPI TIMP3 PRRG4 PBK DESI1 KREMEN1 CYP4F11 STK35 STAT1 TRMT10C ALDH3A2 MYO6 HSD17B4 PELP1 TOMM6 OGFOD1 ISG20L2 ABHD11 MARVELD1 UBE2C CTXN1 HLA-C FARSA BCL2L2-PABPN1 EIF3B HSPB1 CISD3 DNAJB11 RRS1 ARFIP2 ADCY3 UBXN7 TECR CAD CKB REPIN1 PWP1 CALM3 GPRC5A THAP4 MCFD2 ESPL1 PLD2 BNIP3L HLA-B RRP7A MKI67 NDC1 ZNRD2 ABI1 EDIL3 TRIB1 SF1 ZNF488 MMP28 TOMM22 SUN2 FST ZNF395 ACO2 SLC4A11 IMP3 CYP1B1 HMG20A AGPAT5 ACTG1 WDR75 CLCA2 JUN RUMY4 ITPKC SLK DEGS1 TBC1D4 LRRC47 UBC CD46 KCNK5 NOLC1 NOP58 DHX33 EPB41L1 MRPL57 TM4SF1 NPC2 BRMS1 UGCG SRSF1 ETV4 AMOTL1 FLNA TMEM126B CCNF SRPX2 MYBL2 CARD19 SERPINB3 TAPBP IFI30 ABCC5 SEC61A1 IRF1 ZMIZ1 DUOX1 NTN4 DAG1 MKNK2 PVR MTERF3 PUS7 SURF6 HSPH1 NEK7 TXNRD1 ARL8A S100A9 HNRNPK NUDC RBM3 AMIGO2 NCAPD2 DNTTIP2 CLTA ZNF385A IL20RB GCLC RASSF10 CCNG1 HBP1 DNM2 DCBLD2 PTGR1 GJB2 TIMCC EIF3G STAT2 COPS3 MXD1 PBDC1 YOD1 CDK1 ABHD17C RPS6KA4 FOXE1 METAP2 IRAK1 MTRR ANXA11 KPNA3 THBD BRD8 DDX42 GLS IL1A PRC1 NME1-NME2 ITPR3 PPP1R8 CCDC51 GM2A APEX1 PRSS8 NPM1 PNISR CLIP2 AKR1C3 AKIRIN1 PARP4 ATP6V0E1 TOMM40 ALDOA GINS2 F2R IPO5 DDX39A NUDCD1 LRRC61 YIPF5 MAGOH KNTC1 PTK6 TMEM14B AQP3 MUC4 GOLGA2 PROM2 DAB2IP CRIP2 NME1 ARL6IP1 HINT3 CUL1 NMU DVL1 LPCAT4 COA7 ADAM15 PJA2 FGFR3 DUSP6 KIF22 SRD5A1 SH3GLB2 ULBP2 ARHGEF19 HMGCR TMEM223 TGS1 BARX2 MAPK13 PHF23 NCF2 UROD SLC43A3 SUN1 KRT4 FOXO3 SLC71A2 PDZK1IP1 BCL10 JUND TIMM9 SLC4A2 REEP4 GCNT1 COL4A2 SERPINB1 TMEM87B EHD2 UGT1A6 TACSTD2 SF3B4 NUCB1 ITGB5 FAM110A NCLN KRT6A SYNCRIP CDK5RAP3 PBX2 RUVBL1 LTB4R PYURF ENTR1 NAT10 KRT15 ITGB6 SLC35F6 VAV2 KYAT3 TGM1 FBXO34 PDCD4 CDC42EP2 CAV2 ACTB RABGAP1 MT1E MARCKSL1 PEX6 PYGB KRT13 WDR74 SP1 DDX21 GLYR1 PITX1 MUC1 TIMM23 ZMPSTE24 SCD FOSL1 LMNB1 INSIG1 OSTF1 PUM3 EFNB2 IDH1 CLPTM1L ATG4D CELSR2 JAG1 TRAFD1 MCMBP AHNAK WTAP TSPAN17 OAT MYEOV NOP56 USP14 MT-CYB TEAD3 PNP RSRC2 INCENP BAG3 KLK10 SCRN2 PLXNA2 DHRS1 RALGPS2 ALDH3B1 ADGRG6 SLC38A2 RB1CC1 MYBBP1A RRP9 SRSF3 SLC7A5 SLC35B2 HAT1 RTKN GSPT1 PROSER2 ID1 TFRC EPS8L2 CKAP5 PTPRK SLC25A23 TOR1A SHISA5 TNFRSF10A CCDC85B HNRNPU ALS2CL RIPK4 RETSAT ALDH1A3 UNG PPP1CB SSBP4 BUB1B ELAC2 IRF6 SH3BP1 KREMEN2 NINJ1 ARHGAP5 MALL PCK2 UPP1 TMUB2 DDB2 RNASEH1 PAK1IP1 SLC25A13 IGSF3 OLFML2A GRSF1 ALDH3A1 CD24 GLTP RABEP1 DSP CXCL1 PITPNM1 EID1 RAB38 TOMM5 PPT2 ALG2 FUT8 NAB2 TOP2A SCEL ATP6V1C1 LAMC2 BCCIP NOP2 SRM MAL2 HGH1 BAZ2A XRN2 MIX23 NCBP1 UHRF1 BUB1 RTRAF CGN UBE2N ITGAV PODXL CPNE1 ZFAND2A LAMA5 DUOXA1 TAX1BP3 TRIP13 XBP1 NUCKS1 COX6B2 RAB11FIP1 ATP2B4 PPARD ARAP1 PALM2AKAP2 CTNNBL1 RABEPK VOPP1 TIA1 PFDN2 RAB25 ARHGDIA TTC27 PRPF4 ELOA RAB5B TRIM26 CKS2 ATAD3A SNRPB2 CLIP4 ELK3 EPHB3 PRPF19 TSC22D3 NDC80 AHCYL1 NAXD IRF2BPL METTL25B SLX1B LRP1 MSRB1 B4GAT1 LRRC59 TOM1L2 RASSF7 NMRK1 BCAR3 SAA1 FN1 SMN1 PCSK9 PRKD2 WSB1 PAK6 LTV1 UPF3B HOMER3 AUH OAS3 CLDN1 CLDN4 ABCA2 NFKB1 LTBP3 FXYD3 ATIC SLC25A32 EGR1 CRABP2 LCP1 PLEC LAMB2 XPO6 DHX9 VAMP2 MAGEF1 EHF TMBIM1 STN1 POLR1F PTHLH DUSP5 RIN2 ZMYND19 STARD4 IER5 SLC29A1 STEAP1 RASA4 EXOSC10 TASOR2 EPPK1 LMO7 PHLDA1 YRDC JAG2 FAM50A MMP7 SFN SRPRB S100A4 DEF6 EXOC6B TSPAN1 TLCD3A KCTD3 HSPA1B CAST HNRNPAB CAPN1 ARHGEF37 PIR UTP14A CCDC47 TEAD4 KLK8 DTX4 TTK SAA2 RUMY3 E2F1 SETD3 CLMB NHERF1 UBTF MMUT SSBP3 GRK2 PITPNA ERMP1 SIK1 ATL2 AURKA SULF2 CARHSP1 IFNGR1 HMGA1 SHC1 MRTO4 GNL3 LPCAT1 COPG2 HBEGF GBP6 OSBPL3 FTH1 SLC50A1 UTP4 KRT7 SDAD1 DNAJA3 LYPD1 TIMM10 MYO1E ANLN PSMD12 PPL KIF20A FUS PDLIM4 ULK3 PDCD11 DOLK SRPK1 CYSRT1 RBFOX2 SLC52A2 TTC9C CYTH3 GTF3C6 ALDOC FSTL3 TJP2 GOLM1 DDX49 HMGCS1 PTK7 SLBP CDCA8 PEA15 EIF4G2 FTL TGFBI DNMT1 SCGB1A1 MAT2A SLC39A6 TMEM41B DUSP7 MMP2 CCNA2 CNOT12 LRSAM1 MKRN1 TSN ZNHIT2 PTPRF ADSS2 GRPEL1 PRNP MIS18BP1 DHPS IGSF8 CNOT1 CERS2 ANKRD40 E2F4 NUMA1 CKAP2 MPHOSPH6 ASNSD1 SMYD5 SRSF7 RPL7L1 TPRKB SLC38A1 IL1B APOL6 ITGA2 GJA1 SSH3 TMOD3 FERMT1 EIF3J SREBF1 ITM2B TMEM132A MRPL20 RUMY2 TPX2 PRR15 NEK2 GRINA DUSP10 DLGAP5 RLIM PSMG1 IDI1 ETS1 TOB1 PGK1 ATP1B1 SEMA7A OSER1 FGFBP1 CCT6A HAS2 C1orf116 DTX2 PLXNB2 CNTRL MRPL12 PDLIM1 RNF5 CNN3 NOL11 ANXA5 ITGB1 DCAF13 MAP3K6 TSR3 IFITM2 TSC22D4 FRMD3 HTATIP2 MPC1 EEIG1 ABHD3 ZC3H15 KIFC1 NCS1 TXNDC17 CAMLG PAGR1 WDR77 MYH14 UBXN6 SLC6A8 GRB7 PPAN CELSR1 ZFC3H1 LAMTOR4 TNFAIP3 TNFRSF1A HCAR2 GBP3 GATAD2A ISCU REXO2 NECTIN1 CXXC5 PTTG1 KRT5 RRP1B ARL4D SLC39A14 UTP11 SLC12A6 CD82 NAB1 SLC35C1 WFDC2 RABGGTA JTB KCTD9 TGFA MPZL2 NPC1 NOL8 ID3 DRG1 PERP PDCD5 GFM1 PPP1R14C COPRS ZFR HNRNPM KLK13 SREBF2 TNFRSF10B EVPL INPP1 IP6K2 FHL3 SSU72 LOXL4 NBR1 XPO5 PDF GORASP2 MYO5B MAT2B IRX2 KLHL21 NOTCH1 PTPN12 MRPS35 PPRC1 ATP13A3 DNAJC5 FASN LYPD3 MSMO1 SEMA3F GNAI2 PDLIM7 AKR1C1 UTP6 MYH9 CDCA2 SLX1A SDC1 CAVIN3 AKR1A1 SEPHS1 SRSF2 CDV3 C6orf132 NRP2 AMOTL2 SLC44A2 CDH1 POLA2 LYAR IL1RN COQ5 CDA CLDND1 IFRD2 ZNF219 MGAT4B PDCD2 PHC2 TMEM126A TCOF1 EFHD2 PMEPA1 COL4A1 GCSH NFE2L1 PNPT1 SNAI2 MCM10 FOSL2 NCOA7 NOL7 FBXO27 ASL FURIN RBL2 ODC1 IGBP1 PLCD3 KIF2C SPRR1A POLR3K DPCD MCM3 HSPE1 ELMO3 CNTN1 LMNA FAM120AOS MRM2 RPE THBS1 NIPSNAP1 NUS1 C9orf78 MAOA ASS1 ABCE1 NABP2 WASF2 MIMS2 DCAF11 WDR43 CCT2 GNPNAT1 UFL1 CRB3 CCDC86 WARS1 PLEKHG5 DSC3 PLEK2 CLDN7 RAC2 KRT14 EBNA1BP2 ARHGEF16 ZNF185 LY6E TSR1 NRARP SHMT1 NUFIP2 DDX24 POLDIP3 PDP1 NECTIN4 ATAD1 CTSD SPAG5 PFKFB3 EIF5 GSR GPX2 CCDC25 PIAS3 AP2A1 NIFK EIF3I UBE2H POMP UAP1 NAA40 ACSL3 IFFO2 ATP2C1 CTPS1 BOD1 SERINC2 FAT2 CYP2S1 CDKN1A WDR46 TGFBR2 GLUL NIP7 EIF2S1 SDC4 NT5C2 FAM89B MAPK3 DLK2 RARS1 CKAP2L LY6K PLAAT4 NDUFAF8 CHEK2 RXRA SH2D4A ACADVL SKIC8 SLPI SERPINB13 TOP1 SDHA GAS6 NUCLEOLIN PCIF1 CAMK2G ARL4C RBBP8 PGP RARG FAM162A MRPS17 MYO18A MID1IP1 FDFT1 RXRB KIRREL1 TNFAIP2 IPO4 WBP2 NUSAP1 SIGMAR1 NDFIP2 R3HDM2 AP3D1 TFPI2 RAPGEFL1 SLC25A1 KIAA0040 NFE2L3 BTG2 EMP2 ADCY7 GRHL2 ERRFI1 CCN1 C3 NT5E PES1 KLHL12 ESRP1 PGAM5 GEMIN4 TNFRSF12A GPKOW CAPRIN2 HFE ATG16L1 KIF14 ADIRF ANXA8 DPH2 ISYNA1 TAF9 ICE1 NSUN2 ANKRD10 DEPDC1 HSPD1 CTNND1 HMMR CA2 YIPF1 CCDC28A
